Gene lists read by software from the paper's tables and supplementary files (Rummagene). Names were converted to human gene symbols, whatever the organism studied; row order is not kept.

Genes (214): AAK1 ABCF1 ABHD16A ABT1 ACLY ALYREF API5 APOBEC3C AQR ARHGEF1 ATE1 ATP6V1D BYSL CCT5 CDC16 CDKN2AIP CELF1 CELF2 CHERP CIRBP CKAP4 CPEB2 CPEB4 CPSF4 CSDE1 CSTF2 CSTF2T CSTF3 CTNND1 CTPS2 CTSL DAZAP1 DCAF7 DDX10 DDX17 DGKA DHX40 DHX8 DHX9 DMXL1 DNAJB6 DYNC1LI2 EIF5 ELAVL1 ELP2 ELP4 ENC1 EPB41L1 EXOC2 FCHSD2 FIP1L1 FMR1 FUBP1 FUBP3 FUS GEMIN5 GK GNPDA1 GPAA1 GSDMD GTF2B GTF3C1 HLA-E HMCES HNRNPA0 HNRNPA1 HNRNPA2B1 HNRNPA3 HNRNPAB HNRNPC HNRNPD HNRNPDL HNRNPL HNRNPLL HNRNPM HNRNPR HNRNPU HNRNPUL1 HNRNPUL2 IFI35 IFIT2 IGF2BP2 ILF2 ILF3 IPO9 ITSN2 IWS1 KCNAB2 KHSRP KIF5B KLC2 KTN1 LSM2 LSM4 LSM6 LSM7 LSS MARK2 MCMBP MEPCE METTL16 MNDA MOV10 MPG MRPL47 MRPS7 MSI2 MTHFD1L MYEF2 NIFK NONO NRP1 NUCLEOLIN NXF1 OXNAD1 PABPC1 PABPC4 PABPN1 PAIP1 PARP1 PATL1 PDCD11 PDP1 PEBP1 PI4K2A POLR3A PPIE PPP1R7 PRPF39 PRPF6 PSMD13 PTBP1 PTBP3 PTCD3 PTGES2 PUF60 PURB RAB10 RAD50 RALY RANBP6 RBM12 RBM15 RBM19 RBM22 RBM28 RBM3 RBM34 RBM39 RBM42 RBM47 RBMS1 RBMX RCC1L RECQL RLF RNASEH1 RNF20 RNMT RPA1 RPA2 RPL30 RPL35A RPS19 RRP9 RRS1 SF3B1 SF3B2 SF3B4 SF3B6 SFPQ SLC25A5 SMCR8 SNAPIN SNRNP200 SRSF2 SRSF3 SSB SSBP1 SUB1 SYNCRIP SYNJ2 TARDBP TFIP11 TFPI2 TIA1 TIAL1 TIMP3 TPR TRIP13 TRMT5 TRNAU1AP U2AF2 UBE2O UBR2 UBTF UBXN6 UPF3B USP39 VPS26B WDR33 XAB2 XPOT XRN1 XRN2 YBX1 YBX3 YTHDF2 ZC3H7A ZC3HAV1 ZCCHC3 ZCCHC8 ZFR ZNFX1
Column: 11427_2023_2316_MOESM4_ESM.xls-THP1_mRNA_binding_Protein_PMA-Unnamed_3
Caption: Supplementary material, approximately 112 KB

Genes (121): ACSL1 AKAP8 APOBEC3C AQR ARAF ARMC8 CAST CDKN2AIP CELF2 CIRBP CLTC CPEB2 CRYBG1 CSRP1 CSTF2 CSTF2T CSTF3 CUTA CWC22 DAZAP1 DDX46 DDX55 DENND4A DHX16 ELAVL1 FANCB FUBP1 FUBP3 GBE1 GEMIN5 GNB1 GOLM2 GPD1L HEATR3 HELB HMCES HNRNPA0 HNRNPA1 HNRNPA2B1 HNRNPA3 HNRNPAB HNRNPC HNRNPD HNRNPDL HNRNPUL2 ISY1 KHSRP LASP1 LONP1 LSM2 LSM4 LSM6 MCM3AP MSI2 MTA1 MTHFD1L NADSYN1 NGLY1 NUCLEOLIN NUDT3 NUDT4 NUP88 PABPC1 PABPC4 PATL1 PDCD11 PDK3 PHB1 POLE3 POLG PPFIA3 PPID PPM1A PSMA5 PSME2 PURA PURB RAB14 RAB1A RALY RANBP2 RBM19 RBM34 RBM42 RBMS1 RECQL4 RPA1 RPA2 RPL7A SEPTIN11 SEPTIN2 SF3B2 SF3B4 SF3B6 SNU13 SRP68 SSBP1 SUB1 SYNE2 TAOK1 THUMPD3 TIA1 TIAL1 TKFC TOPBP1 TRMT1 TRNAU1AP TSNAX U2AF2 UAP1 UBE4A UQCRC2 VPS4A WDR33 WDR41 XRN2 YBX1 YBX3 YTHDF1 ZCCHC17 ZW10
Column: 11427_2023_2316_MOESM4_ESM.xls-THP1_mRNA_binding_Protein_PMA--Unnamed_3
Caption: Supplementary material, approximately 112 KB

Genes (20): FBXO9 GNAI2 IGF2BP2 IPO4 MACROD1 MPI PATL1 POLD1 RAPGEF6 RBM45 RPS5 SMARCAL1 SQSTM1 SRSF7 TBC1D13 UBTF YTHDC1 YTHDF1 YTHDF2 YTHDF3
Column: 11427_2023_2316_MOESM3_ESM.xls-m6A_BPs-SPIDER-Unnamed_1
Caption: Supplementary material, approximately 35.5 KB

Genes (40): AFM AMBP ATG7 AZGP1 C3 CDH1 CP ERI3 F2 FGA GDF15 H2AZ2 H3-3A HNRNPM HP IGF2BP2 IGLL5 LAMB2 LMNB2 MYL12B PLBD2 PRG2 PSIP1 RAN RBP4 RPA1 RPL22 RPS25 RPS3A RPS7 SEPHS1 SERBP1 SRSF7 SSBP1 TXN VIM YTHDC1 YTHDF1 YTHDF2 YTHDF3
Column: 11427_2023_2316_MOESM3_ESM.xls-m6A_BPs-RNA_probe_assay-Unnamed_1
Caption: Supplementary material, approximately 35.5 KB

Genes (42): ACOX1 AGGF1 ALG1 APOBEC3C ARFIP2 ARHGAP18 ARHGEF7 ATP11C ATP6V1H C17orf75 CASP8 CDC25C CFAP36 CRBN DDB1 DERA EMC2 GNL1 ILRUN KIAA1671 MRPL22 MRPL3 MRPL58 MRPS12 NELFE OTUD7B OXNAD1 PCBP2 PDE7A PDP1 PPP2R2A PSMB4 RFC4 SEC13 SMARCAD1 SPCS3 SPECC1L TXNRD2 URGCP VAMP7 VPS16 XPA
Column: 11427_2023_2316_MOESM6_ESM.xls-Lenalidomide_interactors-Unnamed_1
Caption: Supplementary material, approximately 31.5 KB

Genes (279): AAK1 ABCF1 ABHD16A ABT1 ACLY ACSL1 AKAP8 ALYREF API5 APOBEC3C AQR ARAF ARHGEF1 ARMC8 ATE1 ATP6V1D BYSL CAST CCT5 CDC16 CDKN2AIP CELF1 CELF2 CHERP CIRBP CKAP4 CLTC CPEB2 CPEB4 CPSF4 CRYBG1 CSDE1 CSRP1 CSTF2 CSTF2T CSTF3 CTNND1 CTPS2 CTSL CUTA CWC22 DAZAP1 DCAF7 DDX10 DDX17 DDX46 DDX55 DENND4A DGKA DHX16 DHX40 DHX8 DHX9 DMXL1 DNAJB6 DYNC1LI2 EIF5 ELAVL1 ELP2 ELP4 ENC1 EPB41L1 EXOC2 FANCB FCHSD2 FIP1L1 FMR1 FUBP1 FUBP3 FUS GBE1 GEMIN5 GK GNB1 GNPDA1 GOLM2 GPAA1 GPD1L GSDMD GTF2B GTF3C1 HEATR3 HELB HLA-E HMCES HNRNPA0 HNRNPA1 HNRNPA2B1 HNRNPA3 HNRNPAB HNRNPC HNRNPD HNRNPDL HNRNPL HNRNPLL HNRNPM HNRNPR HNRNPU HNRNPUL1 HNRNPUL2 IFI35 IFIT2 IGF2BP2 ILF2 ILF3 IPO9 ISY1 ITSN2 IWS1 KCNAB2 KHSRP KIF5B KLC2 KTN1 LASP1 LONP1 LSM2 LSM4 LSM6 LSM7 LSS MARK2 MCM3AP MCMBP MEPCE METTL16 MNDA MOV10 MPG MRPL47 MRPS7 MSI2 MTA1 MTHFD1L MYEF2 NADSYN1 NGLY1 NIFK NONO NRP1 NUCLEOLIN NUDT3 NUDT4 NUP88 NXF1 OXNAD1 PABPC1 PABPC4 PABPN1 PAIP1 PARP1 PATL1 PDCD11 PDK3 PDP1 PEBP1 PHB1 PI4K2A POLE3 POLG POLR3A PPFIA3 PPID PPIE PPM1A PPP1R7 PRPF39 PRPF6 PSMA5 PSMD13 PSME2 PTBP1 PTBP3 PTCD3 PTGES2 PUF60 PURA PURB RAB10 RAB14 RAB1A RAD50 RALY RANBP2 RANBP6 RBM12 RBM15 RBM19 RBM22 RBM28 RBM3 RBM34 RBM39 RBM42 RBM47 RBMS1 RBMX RCC1L RECQL RECQL4 RLF RNASEH1 RNF20 RNMT RPA1 RPA2 RPL30 RPL35A RPL7A RPS19 RRP9 RRS1 SEPTIN11 SEPTIN2 SF3B1 SF3B2 SF3B4 SF3B6 SFPQ SLC25A5 SMCR8 SNAPIN SNRNP200 SNU13 SRP68 SRSF2 SRSF3 SSB SSBP1 SUB1 SYNCRIP SYNE2 SYNJ2 TAOK1 TARDBP TFIP11 TFPI2 THUMPD3 TIA1 TIAL1 TIMP3 TKFC TOPBP1 TPR TRIP13 TRMT1 TRMT5 TRNAU1AP TSNAX U2AF2 UAP1 UBE2O UBE4A UBR2 UBTF UBXN6 UPF3B UQCRC2 USP39 VPS26B VPS4A WDR33 WDR41 XAB2 XPOT XRN1 XRN2 YBX1 YBX3 YTHDF1 YTHDF2 ZC3H7A ZC3HAV1 ZCCHC17 ZCCHC3 ZCCHC8 ZFR ZNFX1 ZW10
Column: 11427_2023_2316_MOESM5_ESM.xls-mRNA_Binding_Protein_RefOverlap-Reference_List_of_mRNA_binding_proteins
Caption: Supplementary material, approximately 197 KB

Genes (787): AATF ABCF1 ABT1 ACIN1 ADAR ADARB1 AGO1 AGO2 AGO3 AKAP1 AKAP17A AKAP8 AKAP8L ALDOA ALG13 ALKBH5 ALYREF ANKHD1 ANP32A ANXA11 ANXA7 APEX1 API5 APOBEC3B APOBEC3C APOBEC3F AQR ARF1 ARL6IP4 ASCC3 ATXN2 ATXN2L BAG4 BCLAF1 BMS1 BRIX1 BTF3 BUD23 BZW1 C11orf68 C19orf47 C1orf35 C2orf15 CACTIN CANX CAPRIN1 CASC3 CCAR1 CCAR2 CCDC137 CCDC86 CCDC9 CCT3 CDC5L CDK11B CDK13 CDKN2A CEBPZ CELF1 CELF2 CFAP20 CHCHD1 CHD2 CHERP CHTOP CIRBP CKAP4 CLK3 CLTC CMSS1 CNBP CNOT1 CNOT4 CPEB2 CPEB3 CPEB4 CPSF4 CPSF6 CPSF7 CRNKL1 CS CSDE1 CSNK1E CSTF1 CSTF2 CSTF2T CSTF3 DAP3 DAZAP1 DCAF13 DDX1 DDX10 DDX17 DDX18 DDX21 DDX23 DDX24 DDX27 DDX28 DDX31 DDX39A DDX3X DDX41 DDX42 DDX46 DDX47 DDX5 DDX50 DDX51 DDX52 DDX54 DDX6 DEK DHX15 DHX16 DHX29 DHX30 DHX34 DHX36 DHX38 DHX57 DHX8 DHX9 DIDO1 DIMT1 DNM1 DNTTIP2 DROSHA DUS3L DUSP11 DUSP14 DYNC1H1 EBNA1BP2 EDF1 EEF1A1 EEF2 EFTUD2 EIF1 EIF1AX EIF1B EIF2AK2 EIF2S1 EIF2S2 EIF3A EIF3C EIF3D EIF3E EIF3G EIF3L EIF4A1 EIF4A2 EIF4A3 EIF4B EIF4E EIF4E2 EIF4ENIF1 EIF4G1 EIF4G2 EIF4G3 EIF4H EIF5 EIF5A EIF5B ELAC2 ELAVL1 ELAVL2 EMG1 EPPK1 ERAL1 ERH ERI3 ESF1 ESRP2 EWSR1 EXOSC10 EXOSC6 EZR FAM120A FAM120C FAM133B FAM50A FARSA FASN FASTKD1 FASTKD2 FASTKD4 FASTKD5 FAU FBL FBLL1 FBRSL1 FIP1L1 FLNA FLNB FMR1 FSAF1 FTSJ3 FUBP1 FUBP3 FUS FXR1 FXR2 FYTTD1 G3BP1 G3BP2 GAR1 GCN1 GDI2 GIGYF2 GNL2 GNL3 GOT2 GPATCH8 GRSF1 GRWD1 GSPT1 GSPT2 GTF2F1 GTPBP4 H1-0 H1-10 H1-2 H4C15 HARS2 HDAC2 HDLBP HEATR1 HEATR6 HELZ HELZ2 HMGB1 HMGB2 HMGB3 HMGN2 HMGN5 HNRNPA0 HNRNPA1 HNRNPA2B1 HNRNPA3 HNRNPAB HNRNPC HNRNPCL1 HNRNPD HNRNPF HNRNPH1 HNRNPH2 HNRNPH3 HNRNPK HNRNPL HNRNPLL HNRNPM HNRNPR HNRNPU HNRNPUL1 HNRNPUL2 HOXB6 HSD17B10 HSP90AA1 HSP90AB1 HSPA1A HSPA1B HSPA8 HSPA9 IBA57 IFIT5 IGF2BP1 IGF2BP2 IGF2BP3 ILF2 ILF3 IMP3 IPO5 JUN KCTD12 KHDRBS1 KHDRBS3 KHSRP KIF1C KPNA2 KPNB1 KRR1 KYAT3 LARP1 LARP1B LARP4 LARP4B LARP7 LAS1L LBR LIN28B LLPH LRPPRC LRRC47 LSM1 LSM14A LSM14B LSM2 LSM3 LSM4 LSM6 LUC7L2 LUC7L3 LYAR MACF1 MAGOH MAP3K20 MAP4 MAPRE1 MATR3 MAZ MBNL1 MBNL2 MBNL3 MCAT MDH2 MEPCE METTL16 MEX3A MEX3B MEX3C MEX3D MFAP1 MKRN2 MOV10 MPHOSPH10 MRM1 MRM3 MRPL1 MRPL10 MRPL11 MRPL13 MRPL14 MRPL15 MRPL2 MRPL20 MRPL21 MRPL22 MRPL27 MRPL3 MRPL4 MRPL40 MRPL41 MRPL44 MRPL45 MRPL54 MRPL9 MRPS11 MRPS12 MRPS14 MRPS21 MRPS24 MRPS26 MRPS28 MRPS31 MRPS35 MRPS5 MRPS7 MRPS9 MRTO4 MSI1 MSI2 MTDH MTERF1 MTHFSD MTO1 MTPAP MYBBP1A MYEF2 MYH9 MYO18A MYO5A NAA38 NAF1 NAP1L1 NAT10 NBPF10 NCBP1 NCBP2 NCBP3 NCOA5 NDUFV3 NFX1 NGDN NGRN NIFK NIP7 NKAP NKRF NOC2L NOC3L NOL10 NOL11 NOL12 NOL8 NOLC1 NOM1 NONO NOP14 NOP16 NOP2 NOP53 NOP56 NOP58 NOP9 NOVA1 NOVA2 NPM1 NPM3 NSA2 NSUN2 NSUN5 NTPCR NUCKS1 NUCLEOLIN NUDT16L1 NUDT21 NUFIP2 NUP42 NXF1 OTUD4 P4HB PABPC1 PABPC4 PABPC4L PABPN1 PARP1 PATL1 PCBP1 PCBP2 PCDH20 PCDHGA9 PDAP1 PEBP1 PEF1 PEG10 PES1 PFN1 PHF5A PIN4 PNISR PNN PNO1 PNPT1 POLDIP3 POLR2A POLR2B POLRMT POP7 PPAN PPHLN1 PPIA PPIB PPIG PPIL4 PPP1CC PPP1R10 PRDX1 PRKDC PRKRA PRMT1 PRP4K PRPF3 PRPF31 PRPF38A PRPF40A PRPF8 PRR3 PRRC2A PRRC2B PRRC2C PSIP1 PSPC1 PTBP1 PTBP2 PTBP3 PTCD1 PTCD2 PTCD3 PUF60 PUM1 PUM2 PUM3 PURA PURB PURG PUS1 PUS7 PWP2 PYM1 QKI R3HDM1 RACK1 RADX RALY RAMAC RAN RARS2 RAVER1 RAVER2 RBBP6 RBFOX2 RBM10 RBM12B RBM14 RBM15 RBM15B RBM19 RBM22 RBM25 RBM26 RBM27 RBM28 RBM3 RBM33 RBM34 RBM38 RBM39 RBM4 RBM45 RBM47 RBM4B RBM5 RBM6 RBM7 RBM8A RBMS1 RBMS2 RBMX RC3H1 RC3H2 RCC1L RCC2 REXO4 RNPS1 ROCK2 RP9 RPF1 RPF2 RPL10A RPL11 RPL12 RPL14 RPL15 RPL17 RPL18A RPL21 RPL22 RPL23A RPL24 RPL26 RPL27 RPL27A RPL29 RPL3 RPL30 RPL35A RPL36A RPL37A RPL4 RPL5 RPL7 RPL7A RPL7L1 RPL8 RPLP0 RPP25L RPS10 RPS12 RPS13 RPS14 RPS15 RPS15A RPS16 RPS17 RPS18 RPS19 RPS19BP1 RPS2 RPS20 RPS23 RPS24 RPS25 RPS26 RPS27 RPS27A RPS27L RPS28 RPS3 RPS3A RPS4X RPS5 RPS7 RPS8 RPSA RPUSD3 RPUSD4 RRBP1 RRP1 RRP12 RRP1B RRP36 RRP8 RRP9 RRS1 RSL1D1 RSRC2 RTCB SAFB SAFB2 SAMD4B SAP18 SARNP SARS2 SART1 SART3 SCAF11 SCAF4 SECISBP2L SELENOH SERBP1 SF1 SF3A1 SF3A2 SF3A3 SF3B1 SF3B2 SF3B4 SF3B6 SFPQ SLC25A11 SLIRP SLTM SMC1A SMG1 SND1 SNRNP200 SNRNP70 SNRPA SNRPA1 SNRPB SNRPC SNRPD1 SNRPD3 SNU13 SNW1 SON SPATS2L SPEN SPOUT1 SPTBN1 SREK1 SRFBP1 SRP14 SRP72 SRPK1 SRPK2 SRRM1 SRRM2 SRRT SRSF1 SRSF10 SRSF11 SRSF12 SRSF2 SRSF3 SRSF4 SRSF5 SRSF6 SRSF7 SRSF8 SRSF9 SSB SSBP1 SSRP1 STAU1 STAU2 STRAP STRBP SUB1 SUGP1 SUGP2 SUMO2 SUPT16H SUPT5H SUPT6H SUPV3L1 SURF6 SYF2 SYNCRIP SYNE1 TAF15 TARDBP TBCA TCERG1 TCOF1 TCP1 TDRD3 TEFM TENT4B TFAM TFB2M THRAP3 TIA1 TIAL1 TNPO1 TNRC6A TOP1 TOP2A TOP3B TRA2A TRA2B TRIM28 TRIM56 TRMT10C TRNAU1AP TRUB2 TSFM TSLIG3A TSLIG3B TSNAX TUT4 TUT7 TXN U2AF1 U2AF2 U2SURP UBA1 UBAP2L UBC UBE2N UBE2O UBTF UNK UPF1 UPF3B URB1 USP10 UTP11 UTP14A UTP15 UTP18 UTP20 UTP3 VCP VIRMA WBP11 WDR33 WDR46 WDR75 XPO5 XRCC5 XRCC6 XRN1 XRN2 YARS2 YBX1 YBX3 YLPM1 YTHDC1 YTHDC2 YTHDF1 YTHDF2 YTHDF3 ZC3H11A ZC3H13 ZC3H14 ZC3H15 ZC3H4 ZC3H7A ZC3H7B ZC3H8 ZC3HAV1 ZCCHC17 ZCCHC24 ZCCHC3 ZCRB1 ZFR ZNF207 ZNF326 ZNF346 ZNF385A ZNF579 ZNF598 ZNF638 ZNF768 ZNFX1 ZRANB2
Column: 11427_2023_2316_MOESM5_ESM.xls-mRNA_Binding_Protein_RefOverlap-Unnamed_1
Caption: Supplementary material, approximately 197 KB

Genes (846): AATF ABCF1 ABT1 ACAA2 ACIN1 ACTN4 ADAR ADARB2 ADD1 ADK AGO2 AGO3 AHNAK AKAP1 AKAP8 AKAP8L ALDH18A1 ALDH6A1 ALKBH5 ALYREF ANKHD1 ANKRD17 ANXA2 APEH API5 APOBEC3C AQR ARCN1 ARHGEF1 ARL6IP4 ASS1 ATP5F1A ATP5F1C ATXN2 ATXN2L BCCIP BCLAF1 BICC1 BMS1 BOP1 BRIX1 BST2 BTF3 BUD13 BYSL BZW1 C11orf68 C14orf93 C1orf35 C1orf52 C4BPA CALR CANX CAPRIN1 CASC3 CAST CAVIN1 CCAR1 CCAR2 CCDC124 CCDC137 CCDC47 CCDC59 CCDC86 CCDC9 CCDC9B CCT4 CCT6A CDC40 CDC42EP4 CEBPZ CELF1 CFAP65 CHD2 CHD3 CHERP CHLSN CHTOP CIRBP CISD2 CKAP4 CLK3 CLNS1A CMSS1 CNBP CNOT1 COA6 COL14A1 CORO1A CPEB2 CPEB3 CPEB4 CPNE3 CPSF6 CPSF7 CRKL CSDE1 CSRP1 CSTB CSTF1 CSTF2 CSTF2T CTNNA1 CWC15 DAP3 DARS1 DAZAP1 DBR1 DCAF13 DCD DCN DDX1 DDX10 DDX17 DDX18 DDX21 DDX24 DDX27 DDX28 DDX31 DDX39A DDX3X DDX41 DDX47 DDX49 DDX5 DDX50 DDX51 DDX52 DDX54 DDX55 DDX56 DDX6 DEK DHX15 DHX16 DHX30 DHX33 DHX36 DHX57 DHX8 DHX9 DIAPH1 DIMT1 DKC1 DMGDH DNAJC2 DNAJC21 DNTTIP2 DROSHA DSP DUSP11 DUT DYNC1H1 DYNC1LI1 DZIP3 EBNA1BP2 EDF1 EEF1A1 EEF2 EFTUD2 EIF1AX EIF2S1 EIF2S2 EIF3A EIF3C EIF3D EIF3G EIF3H EIF3L EIF4A1 EIF4A2 EIF4A3 EIF4B EIF4G1 EIF4G2 EIF4G3 EIF4H EIF5B ELAC2 ELAPOR1 ELAVL1 ELAVL2 EMG1 ENO1 ERAL1 ERI3 ESF1 ESRP2 ETF1 EWSR1 EXOSC10 EXOSC9 EZR FAM120A FAM120C FAM32A FASN FASTKD1 FASTKD2 FASTKD3 FASTKD4 FBL FCF1 FDPS FIP1L1 FKBP3 FKBP4 FLNA FLYWCH2 FMR1 FNDC3A FNDC3B FRG1 FSAF1 FSCN1 FTSJ3 FUBP1 FUBP3 FUS FXR1 FXR2 G3BP1 G3BP2 GANAB GAR1 GEMIN5 GFM1 GLRX3 GNL2 GNL3 GNL3L GOLGB1 GPATCH4 GRB2 GRN GRSF1 GRWD1 GSPT1 GSPT2 GTF2E2 GTF2F1 GTPBP1 GTPBP10 GTPBP4 H1-0 H1-2 H1-5 H4C8 HADHB HDGF HDLBP HEATR1 HELZ HERC5 HLTF HMGB1 HMGB2 HNRNPA0 HNRNPA1 HNRNPA2B1 HNRNPA3 HNRNPAB HNRNPC HNRNPD HNRNPDL HNRNPF HNRNPH1 HNRNPH2 HNRNPH3 HNRNPK HNRNPL HNRNPLL HNRNPM HNRNPR HNRNPU HNRNPUL1 HNRNPUL2 HSP90AA1 HSP90AB1 HSPA1B HSPA8 HSPA9 HSPB1 HSPD1 HSPE1 HTATSF1 HUWE1 IFI16 IFIT2 IGF2BP1 IGF2BP2 IGF2BP3 ILF2 ILF3 IMMT IMP3 ISG20L2 ISY1 KHDRBS1 KHSRP KIF1C KMT2C KNOP1 KRI1 KRR1 KRT18 KTN1 LARP1 LARP4 LARP4B LARP7 LAS1L LGALS1 LGALS3 LLPH LRP1 LRPPRC LRRC59 LSM1 LSM14A LSM2 LSM3 LSM4 LTA4H LUC7L2 LUC7L3 LYAR MAK16 MAP4 MARK2 MATR3 MAZ MBNL1 MBNL2 MBNL3 MDH2 MECP2 MEPCE METAP2 METTL16 MEX3C MEX3D MFAP1 MKI67 MKRN1 MOV10 MPHOSPH10 MRM1 MRM3 MRPL1 MRPL11 MRPL13 MRPL15 MRPL2 MRPL27 MRPL28 MRPL3 MRPL32 MRPL37 MRPL39 MRPL4 MRPL41 MRPL42 MRPL43 MRPL45 MRPS11 MRPS15 MRPS23 MRPS24 MRPS28 MRPS30 MRPS31 MRPS5 MRPS7 MRTO4 MSI2 MTCL1 MTDH MTHFSD MTIF2 MTPAP MTREX MYBBP1A NAA15 NAA38 NAP1L4 NAT10 NCBP2 NCBP3 NDUFV3 NELFE NFX1 NGDN NGRN NHP2 NIFK NIP7 NKRF NLRP11 NMD3 NME1 NOA1 NOC2L NOC3L NOC4L NOL10 NOL11 NOL12 NOL6 NOL7 NOL8 NOLC1 NONO NOP14 NOP16 NOP2 NOP53 NOP56 NOP58 NOP9 NOSIP NPM1 NPM3 NQO1 NSA2 NSRP1 NSUN2 NSUN5 NUCLEOLIN NUDT21 NUFIP2 NUSAP1 NVL NXF1 OASL P4HB PA2G4 PABPC1 PABPC4 PABPN1 PARN PARP1 PARP12 PATL1 PCBP1 PCBP2 PCBP3 PCBP4 PCSK9 PDCD11 PDIA3 PDIA4 PEBP1 PEG10 PES1 PHF5A PHF6 PKM PKN2 PLEC PNN POLDIP3 POLR1G POLR2B POLRMT POP1 POU5F1 PPAN PPHLN1 PPIA PPIB PPIE PPIG PPIL4 PPRC1 PRDX1 PRPF31 PRPF38B PRPF6 PRPF8 PRR3 PRRC2B PRRC2C PSIP1 PSMC1 PSMD4 PSPC1 PTBP1 PTBP2 PTBP3 PTCD1 PTCD2 PTCD3 PTPN1 PTRH1 PUF60 PUM1 PUM2 PUM3 PURA PURB PUS1 PUS7 PWP2 R3HDM1 R3HDM2 RACK1 RALY RALYL RAN RAVER1 RAVER2 RBFOX2 RBM10 RBM12 RBM12B RBM14 RBM15 RBM15B RBM19 RBM22 RBM25 RBM26 RBM27 RBM28 RBM3 RBM33 RBM34 RBM38 RBM39 RBM4 RBM42 RBM45 RBM47 RBM4B RBM6 RBM7 RBMS1 RBMS2 RBMX RBMX2 RBPMS RC3H1 RC3H2 RCC1L RCC2 RDX REPIN1 REXO4 RIDA RIMS1 RNPS1 RPF2 RPGR RPL10 RPL10A RPL13 RPL13A RPL14 RPL15 RPL17 RPL18A RPL19 RPL21 RPL22 RPL23 RPL23A RPL24 RPL27 RPL28 RPL29 RPL3 RPL30 RPL31 RPL32 RPL35 RPL35A RPL36 RPL4 RPL5 RPL6 RPL7 RPL7A RPL7L1 RPL8 RPLP0 RPN1 RPP25 RPP30 RPS10 RPS11 RPS12 RPS15 RPS15A RPS19BP1 RPS2 RPS20 RPS21 RPS24 RPS26 RPS27A RPS28 RPS3 RPS3A RPS4X RPS5 RPS6 RPS7 RPS8 RPS9 RPUSD2 RPUSD3 RPUSD4 RRP1 RRP12 RRP1B RRP36 RRP7A RRP8 RRP9 RRS1 RSL1D1 RTCA RTCB RTF1 RTN4 RTRAF S100A16 S100A4 SAFB SAFB2 SAMD4A SAMSN1 SARNP SART1 SART3 SBDS SCAF11 SCG3 SEC23IP SEC61B SEC63 SECISBP2 SECISBP2L SERBP1 SERPINH1 SF1 SF3A1 SF3A2 SF3A3 SF3B1 SF3B2 SF3B4 SFPQ SLBP SLC16A3 SLC25A5 SLC35G6 SLC3A2 SLIRP SLTM SMNDC1 SND1 SNIP1 SNRNP200 SNRNP40 SNRNP70 SNRPD1 SNRPD2 SNRPG SNTB2 SNU13 SON SORBS2 SPATS2 SPATS2L SPEN SPOUT1 SRFBP1 SRP14 SRP19 SRP54 SRP68 SRP72 SRPK2 SRPRA SRRM2 SRRT SRSF1 SRSF11 SRSF2 SRSF3 SRSF4 SRSF5 SRSF6 SRSF7 SRSF8 SRSF9 SSB SSBP1 SSRP1 STAU2 STIP1 STRAP STRBP STXBP1 SUB1 SUCLG1 SUGP2 SUMO1 SUPT16H SUPT5H SUPT6H SUPV3L1 SURF6 SYF2 SYNCRIP SYNE1 TAF15 TARDBP TASOR TBL2 TBL3 TCERG1 TCF20 TCOF1 TDRD3 TEFM TENT4B TENT5A TES TFAM TFB1M TFRC THRAP3 THUMPD1 TIA1 TIAL1 TMSB4X TNPO1 TNRC6B TNS1 TOP1 TOP3B TPD52L2 TPR TPT1 TRA2A TRA2B TRAP1 TRIM25 TRIM56 TRIP6 TRMT1 TRMT10A TRMT10C TRMT1L TRMT2A TRMT6 TRNAU1AP TRUB2 TSLIG3A TSR1 TUFM TUT4 TUT7 TWF2 TXN U2AF1 U2AF2 UBA1 UBAP2 UBAP2L UBE2I UBE2L3 UBFD1 UCHL5 UNK UPF1 UPF3B URB1 USO1 USP10 USP36 UTP11 UTP14A UTP15 UTP18 UTP20 UTP23 UTP25 UTP3 UTP4 WDR3 WDR36 WDR43 WDR6 WDR75 XIRP1 XPO5 XRCC5 XRCC6 XRN1 XRN2 YARS1 YBX1 YBX3 YTHDC1 YTHDC2 YTHDF1 YTHDF2 YTHDF3 YWHAE YWHAG YWHAZ ZC3H10 ZC3H11A ZC3H14 ZC3H15 ZC3H18 ZC3H4 ZC3H7A ZC3H7B ZC3H8 ZC3HAV1 ZCCHC17 ZCCHC3 ZCCHC7 ZCCHC8 ZCCHC9 ZCRB1 ZFC3H1 ZFP36 ZFP36L1 ZFP36L2 ZFR ZMAT3 ZNF106 ZNF326 ZNF598 ZNF622 ZNF638 ZNFX1 ZRANB2 ZYX
Column: 11427_2023_2316_MOESM5_ESM.xls-mRNA_Binding_Protein_RefOverlap-Unnamed_2
Caption: Supplementary material, approximately 197 KB

Genes (108): ABCF1 ABT1 AKAP8 API5 APOBEC3C AQR CELF1 CHERP CIRBP CKAP4 CPEB2 CPEB4 CSDE1 CSTF2 CSTF2T DAZAP1 DDX10 DDX17 DHX16 DHX8 DHX9 ELAVL1 FIP1L1 FMR1 FUBP1 FUBP3 FUS HNRNPA0 HNRNPA1 HNRNPA2B1 HNRNPA3 HNRNPAB HNRNPC HNRNPD HNRNPL HNRNPM HNRNPR HNRNPU HNRNPUL1 HNRNPUL2 IGF2BP2 ILF2 ILF3 KHSRP LSM2 LSM4 MEPCE MOV10 MRPS7 MSI2 NONO NUCLEOLIN NXF1 PABPC1 PABPC4 PABPN1 PARP1 PATL1 PEBP1 PTBP1 PTCD3 PUF60 PURA PURB RALY RBM12 RBM15 RBM19 RBM22 RBM28 RBM3 RBM34 RBM39 RBM47 RBMS1 RBMX RPL30 RPL35A RPL7A RRP9 RRS1 SF3B1 SF3B2 SF3B4 SFPQ SNRNP200 SRSF3 SSB SSBP1 SUB1 SYNCRIP TARDBP TIA1 TIAL1 TRNAU1AP U2AF2 UPF3B XRN1 XRN2 YBX1 YTHDF1 YTHDF2 ZC3H7A ZC3HAV1 ZCCHC17 ZCCHC3 ZFR ZNFX1
Column: 11427_2023_2316_MOESM5_ESM.xls-mRNA_Binding_Protein_RefOverlap-Unnamed_3
Caption: Supplementary material, approximately 197 KB

Genes (212): AAK1 ABCF1 ABT1 AKAP8 API5 APOBEC3C AQR ARAF ATE1 ATP6V1D BYSL CAST CCT5 CDC16 CDKN2AIP CELF1 CELF2 CHERP CIRBP CKAP4 CPEB2 CPEB4 CPSF4 CSDE1 CSTF2 CSTF2T CSTF3 CTPS2 CTSL CUTA CWC22 DAZAP1 DCAF7 DDX10 DDX46 DDX55 DENND4A DGKA DHX9 DMXL1 EIF5 ELAVL1 ELP4 ENC1 EPB41L1 FANCB FIP1L1 FMR1 FUBP1 FUBP3 FUS GBE1 GEMIN5 GK GNPDA1 GPAA1 GPD1L GSDMD GTF3C1 HEATR3 HELB HLA-E HMCES HNRNPA0 HNRNPA1 HNRNPA2B1 HNRNPA3 HNRNPAB HNRNPC HNRNPD HNRNPDL HNRNPL HNRNPLL HNRNPM HNRNPR HNRNPU HNRNPUL1 HNRNPUL2 IFI35 IFIT2 ILF2 ILF3 IPO9 ISY1 ITSN2 IWS1 KCNAB2 KHSRP KIF5B KLC2 KTN1 LONP1 LSM2 LSM4 LSM6 LSM7 LSS MARK2 MEPCE METTL16 MOV10 MRPL47 MRPS7 MSI2 MTA1 MTHFD1L MYEF2 NADSYN1 NGLY1 NONO NUCLEOLIN NUDT3 NUDT4 NXF1 PABPC1 PABPC4 PABPN1 PAIP1 PATL1 PDCD11 PDK3 PDP1 PEBP1 PI4K2A POLR3A PPID PPM1A PRPF39 PSMD13 PSME2 PTBP1 PTBP3 PUF60 PURA PURB RAB14 RAD50 RALY RANBP2 RBM12 RBM15 RBM19 RBM22 RBM3 RBM34 RBM42 RBM47 RBMS1 RBMX RCC1L RECQL RECQL4 RLF RNASEH1 RNMT RPA1 RPA2 RPL30 RPL35A RRP9 RRS1 SEPTIN2 SF3B1 SF3B2 SF3B4 SF3B6 SFPQ SLC25A5 SRP68 SRSF3 SSB SSBP1 SUB1 SYNCRIP SYNE2 SYNJ2 TAOK1 TARDBP TFPI2 THUMPD3 TIA1 TIAL1 TIMP3 TKFC TOPBP1 TRMT5 TRNAU1AP TSNAX TUBA1A U2AF2 UAP1 UBE2O UBE4A UBR2 UBXN6 UPF3B UQCRC2 USP39 VPS26B VPS4A WDR33 XPOT XRN1 XRN2 YBX1 YBX3 YTHDF1 ZC3H7A ZC3HAV1 ZCCHC17 ZFR ZNFX1
Column: 11427_2023_2316_MOESM5_ESM.xls-mRNA_Protein_abundance_change-Unnamed_4
Caption: Supplementary material, approximately 197 KB

Genes (55): A2M ACE2 ADK AFP APOE APOM ASPH C1orf35 C3 CALML5 CAPN2 CCT8 CDSN CKB CLINT1 DEFA1 DSG1 DSP F2 F5 FBLN1 FLG GSDMA GSK3B GSN HBB HRNR IDE IGF2R ITGA6 ITGB3 ITIH3 JUP LDLR LGALS7 NAE1 PDIA4 PGK1 PKP1 PLAT PLEC POSTN RPSA S100A7 S100A8 S100A9 SERPINB3 SERPINC1 SLC33A1 SURF4 SYNJ2 TGM1 TGM3 THBS1 VASP
Column: 11427_2023_2316_MOESM8_ESM.xls-RBD-Unnamed_1; 11427_2023_2316_MOESM8_ESM.xls-Interactors_overlap-Unnamed_1
Caption: Supplementary material, approximately 78.5 KB

Genes (776): A2M ABCA3 ABCB9 ABCC1 ABCC2 ABCC3 ABCC4 ABCF1 ABCG2 ABHD2 ACAA2 ACACA ACBD3 ACBD5 ACE2 ACP1 ACSL3 ACSL4 ACTN1 ACTR3 ADAM10 ADAM9 ADCY9 ADD1 ADD3 ADGRG6 ADGRL2 AFG2B AGPAT5 AHCY AHSA1 AKT2 ALB ALCAM ALDH18A1 ALDH1B1 ALDH3A2 ALG1 AMIGO2 ANKLE2 ANKS6 ANO10 ANO6 AP2A2 AP2B1 AP2M1 APOA4 AREL1 ARF3 ARF4 ARFGEF3 ARHGAP1 ARL13B ARL6IP5 ARPC1B ARPC2 ARPC3 ARPC4 ASGR1 ATP13A1 ATP13A3 ATP1A1 ATP2A2 ATP2B1 ATP2B4 ATP5MF ATP6AP1 ATP6AP2 ATP6V0A1 ATP6V0A2 ATP6V0C ATP7A AUP1 AXL BAG2 BANF1 BASP1 BCAP31 BET1 BNIP1 BRI3BP BSG BTN3A2 BUB3 CAB39 CABLES1 CACHD1 CALR CAMLG CAMP CANX CAPN2 CASK CAVIN1 CBR1 CBX5 CCDC47 CCDC8 CD2 CD207 CD209 CD33 CD44 CDC42EP1 CDC42EP4 CDC50A CDCA3 CDH1 CDH17 CDIPT CDK5RAP3 CDKAL1 CDSN CEACAM5 CEACAM7 CEMIP2 CERS2 CERS4 CFL1 CHML CHMP7 CHP1 CISD2 CKAP4 CLCC1 CLCN2 CLDN1 CLDN18 CLEC10A CLEC4G CLEC4M CLGN CLN8 CLPS CLPTM1 CLPTM1L CLTA CMPK1 CNBP CNP CNTN1 COPA COPB2 COPG1 CPNE8 CPOX CSE1L CSNK1G3 CSPG4 CTBP1 CTDSP1 CTDSP2 CTNNA1 CTNND1 CTSB CTSK CTSL CTSS CTSV CXADR CYB5A CYB5R3 CYP4F11 CYP51A1 CYRIB DAG1 DARS1 DCBLD1 DCBLD2 DDOST DDRGK1 DDX21 DDX39A DDX39B DDX3X DEGS1 DEK DEPDC7 DGKE DHCR24 DHCR7 DHRS3 DHRS7 DKC1 DLAT DLD DLG1 DLST DMD DNAJA2 DNAJC1 DNAJC16 DNAJC7 DPP4 DSG2 DST DSTN DYNLRB1 EARS2 EBP EEPD1 EFNB1 EFNB2 EFNB3 EFR3B EGFR EHD4 EI24 EIF1 EIF2AK3 EIF2S1 EIF2S3 EIF4A1 EIF4A3 ELOVL1 ELOVL4 ELOVL7 EMC1 EMC2 EMC3 EMC8 EMD EPB41L2 EPB41L4B EPB41L5 EPHA2 EPHA3 EPHA4 EPHA7 EPHB4 EPHX1 ERBB2 ERGIC3 ERICH5 ERLEC1 ERLIN2 ESYT1 EZR F10 F2 FAAH FADS2 FAF2 FAM135A FAM171B FAM234A FAT1 FAU FCSK FDFT1 FERMT2 FGB FGG FIBP FKBP8 FLOT2 FLRT3 FMN2 FNDC3A FRS2 FSCN1 FTSJ1 FURIN FUS FUT8 GAPDH GART GGCT GOLGA3 GOLGA7 GOPC GORASP2 GOSR1 GOSR2 GPAT4 GPC3 GPHRA GPR101 GPRC5C GPRIN3 GRAMD1A GRAMD1B H2AC6 H4C16 HACD3 HACL2 HAVCR1 HBA1 HBA2 HBB HGS HLA-A HLA-C HM13 HMGB1 HMGCR HMGN2 HMOX2 HNRNPA1 HNRNPH3 HNRNPU HP HSD17B11 HSD17B4 HSP90B1 HSPA4L HSPA5 HYOU1 IDE IFT80 IKBIP ILDR2 IMMT ISCA1 ISOC1 ITCH ITGA3 ITGA6 ITGB1 ITGB5 ITPR3 JAM3 JUP KCNB2 KCNN4 KCNQ5 KIAA1549 KIRREL1 KREMEN1 KREMEN2 KRT19 KTN1 LAMTOR1 LAMTOR2 LAMTOR3 LAMTOR5 LATS2 LBR LCP1 LDHB LDLR LDLRAD3 LEMD3 LGR4 LILRB2 LLGL1 LMAN1 LMAN2 LMNA LMNB1 LNPK LONP1 LPCAT1 LPCAT4 LPGAT1 LRP6 LRPPRC LRRC15 LRRC3C LRRC59 LSG1 LYN MACO1 MAGT1 MAPKAP1 MARCKS MARK2 MARK3 MB21D2 MBL2 MBOAT7 MCAM MCM3 MCM4 MCM5 MCM7 MDFIC MET MFSD8 MGAT2 MIA3 MICAL2 MIF MINK1 MOSPD2 MPP7 MPZL1 MRC1 MRGPRE MRPL14 MRPL16 MSMP MSN MTDH MTHFD1 MTR MXRA7 MYADM MYH10 MYH14 MYO1B MYO1C MYO1D NAALAD2 NAMPT NBAS NDC1 NDUFAF4 NDUFS2 NEDD4 NEDD4L NEK7 NETO2 NGLY1 NHERF1 NHERF2 NIBAN2 NID1 NIPSNAP1 NISCH NME1 NOP56 NRP1 NT5C3A NUDT19 NUMB NUP210 NUP35 OAT OBSL1 OCLN OSBPL11 OSBPL8 OSMR OTOP2 PACSIN3 PARK7 PARP1 PARP16 PCDH7 PCDH9 PCMT1 PCNA PDCL PDE3B PDHA1 PDIA3 PDIA4 PDIA6 PDXDC1 PDZD8 PFKP PGRMC1 PGRMC2 PHACTR4 PHGDH PIGU PIK3CB PIK3R3 PIKFYVE PIP5K1A PKMYT1 PKN2 PKP2 PLCB1 PLCL2 PLD1 PLEKHA3 PLEKHM3 PLS3 PLXNA1 PMPCB PNPLA6 POLDIP3 POR POTEJ PPIA PPIB PPP1R15B PPP1R16B PPP1R9A PRDX3 PRDX6 PREB PRKCD PRKCI PRKCQ PRKCSH PRKD1 PRKD3 PRKDC PRMT1 PROM1 PRORP PSIP1 PSMB5 PSMC1 PTBP1 PTDSS1 PTGR1 PTPN1 PTPN14 PTPN9 PTPRG PTPRJ RAB10 RAB11A RAB14 RAB1B RAB27B RAB2A RAB35 RAB5C RAB6A RAB7A RABL3 RAC1 RACK1 RASAL2 RBM11 RBM15 RBM4 RBM42 RBMX RCC2 RDX RETREG1 RETSAT RFTN1 RHBDF2 RHOA RHOT2 RIC1 RICTOR RINT1 ROBO1 ROBO2 ROCK1 ROR1 ROR2 RP2 RPL18A RPL23 RPL26L1 RPL28 RPL35A RPL36AL RPN1 RPN2 RPS10 RPS16 RPS24 RPS27A RPS27L RPS3 RPS6 RPSA RRAGC RRBP1 RTN4RL2 S1PR3 SACK1B SAFB2 SAR1A SAR1B SCAMP3 SCARB1 SCD SDCBP SDF2 SDF2L1 SDHA SEC11A SEC22B SEC23A SEC23B SEC24A SEC24B SEC63 SFN SFTPD SGPL1 SH2B2 SIGLEC10 SIGLEC9 SLC12A2 SLC12A4 SLC12A6 SLC16A1 SLC1A5 SLC20A2 SLC25A1 SLC25A11 SLC25A17 SLC25A3 SLC26A2 SLC26A6 SLC27A3 SLC27A4 SLC29A1 SLC2A1 SLC30A9 SLC33A1 SLC35B2 SLC38A1 SLC38A2 SLC39A10 SLC39A14 SLC3A2 SLC4A2 SLC6A6 SLC7A11 SLC7A6 SLCO4C1 SMPD4 SMU1 SMURF1 SMURF2 SNAP23 SNAP47 SNTB1 SNX14 SNX2 SNX27 SNX6 SOAT1 SORD SPAG1 SPCS1 SPCS2 SPCS3 SPINT2 SPRY1 SPTLC1 SPTLC2 SRC SREBF1 SREBF2 SRP19 SRPRA SSR1 ST7 STAM2 STBD1 STEAP1 STEAP3 STIM1 STIM2 STK11 STK11IP STOM STT3A STT3B STX18 STX5 STX7 SUN1 SUN2 SUPT16H SUSD5 SYNCRIP SYNE2 TACC1 TAPT1 TARS1 TBC1D10A TBC1D22B TBL2 TCEA1 TECR TENM3 TEX264 TFRC THEM6 TIAM1 TLR4 TM9SF3 TM9SF4 TMA7 TMCO4 TMED8 TMEM109 TMEM131 TMEM167A TMEM192 TMEM201 TMEM205 TMEM209 TMEM214 TMEM230 TMEM263 TMEM33 TMEM38B TMEM43 TMEM51 TMEM94 TMEM9B TMPRSS2 TMT1A TMX1 TMX2 TNIK TOLLIP TOM1 TOP2A TOR1AIP1 TOR1AIP2 TOR4A TP53 TPM3 TPM4 TRAPPC12 TRAPPC8 TRIM13 TRIM4 TRIP11 TRPM4 TRPM7 TTLL12 TUFM TULP3 TUSC3 TWF1 TXNDC5 TYW1 U2AF2 UBE2J1 UBE4A UBR4 UBXN4 UBXN8 UCHL1 UGGT1 UNC5B USE1 USP32 USP33 USP6NL VANGL1 VANGL2 VAPA VAPB VAT1 VDAC1 VDAC2 VEZT VMA12 VMA21 VMP1 VPS13C VPS16 VPS26A VPS33B VPS35 VRK2 WDR18 WDR20 WDR48 WDR72 WFS1 WWOX WWP1 WWP2 XPO1 YARS1 YES1 YIPF5 YKT6 YTHDF1 ZC3HAV1 ZDHHC14 ZDHHC17 ZDHHC20 ZDHHC5 ZDHHC8 ZFPL1
Column: 11427_2023_2316_MOESM8_ESM.xls-Interactors_overlap-Comparison_of_candidate_receptors_identified_by_SPIDER_with_BioGRID_database
Caption: Supplementary material, approximately 78.5 KB

Paper: PMC10103678
